Paper: PMC3778010
Source: Rummagene, which extracts columns of genes from supplementary tables. Genes are given as human symbols even where the study used another organism, and not in the table's order.

Column: pgen.1003806.s013.xls-Top_dPI_genes_corr-Unnamed_1
Caption: be enriched in genes belonging to the translation (mainly ribosomal proteins) and spliceosome machineries (**Table S4**)  Gene associated with cancer specific proliferation (top 200 genes with highest dPI values).(XLS)  Click here for additional data file
Genes (190): PNN, MED13, RABEP1, THG1L, ELAC2, NOP53, SNRPF, RAB28, NDUFAB1, ZNF215, SRSF3, RPS9, EEF1A1, EXOSC5, ALDH18A1, USP39, GLOD4, RPL38, UQCRC2, PCID2, RPL11, PPAT, RPL31, NONO, LUC7L, NDUFS3, GLE1, TMEM186, INTS14, RPL4, MPDU1, BTF3, ORC2, DCP1A, BUB3, AP1AR, CRLF3, CDK8, PHB2, HMG20A, NELFCD, SINHCAF, OSBP, WDR59, MAT2B, RPL23A, AGPAT5, DRD4, AIFM1, DHX9, CLK3, NCKAP1L, NARF, BCLAF1, GABPA, PIH1D1, ARIH1, MRPL42, PTCD3, RSL1D1, CDK5RAP3, TOMM22, MREG, LSM7, TBP, ANP32A, RSL24D1, SPAG7, RPUSD2, CWF19L1, HNRNPC, TMOD1, EWSR1, ACOX1, NXT2, NECAP1, CDH1, PTMA, RPS24, AAMP, EIF3E, XRCC5, CCDC6, HBS1L, MRPS12, MCCC2, RPLP1, RPL18, SNX1, RPL7A, NUDT21, DNAJC7, FDXR, MRFAP1L1, GRSF1, ANKRD17, COX6A1, GNA13, PDHA1, FIP1L1, HTRA2, TARS2, TLK2, UBE2N, RNPS1, B3GNT2, RBL2, TBC1D4, GMFG, UBAC1, SAFB, WRAP73, RACK1, H1-3, RFX7, METTL16, GNL3, ZNHIT3, SEC23IP, CNOT8, MCAT, DCLRE1A, LETMD1, ANKRD10, SORD, PQBP1, HNRNPM, RNF123, SART3, IDE, UBE2I, RPL12, EIF3F, IMP3, RSRC2, RRN3, RPS6, COX7B, ABHD17B, EIF3D, RUVBL1, PPM1G, PRMT7, ELMO3, EIF4B, RPL34, CAPRIN1, RPS7, CCDC25, HNRNPF, NOP10, ABT1, EIF3H, RPS11, RGS16, MED18, SDHB, EIF3L, SLC25A20, DNAJC17, RPLP2, RPL35A, HELZ, TAF5, RPL6, RPS6KA1, TAF12, STIP1, GPHN, UBXN1, MRPS27, PMPCA, MYB, WRAP53, SRSF1, HNRNPA2B1, PASK, ELP5, KDM6A, IGBP1, CREBZF, MED28, NCBP1, CMAS, RPL3, RPAP3, GLUD2, PTGES2, RPS3, RPL13A

Column: pgen.1003806.s013.xls-Top_dPI_genes_slope-Unnamed_1
Genes (187): RPL7A, CTDNEP1, INTS14, E2F4, RPS19, PRDM10, MRPL2, RPL23A, RPS2, XIAP, RSRC2, RPL24, AAMP, RACK1, RPL12, RPUSD2, RAPGEF4, ZCCHC4, HAAO, RPL3, IDE, RPL32, RPL19, TIAM2, RSL1D1, RPS12, RPL18, ABHD17B, SHPK, RPS6, PASK, HNRNPA2B1, RPL6, RPL41, IPPK, ITFG2, CCDC102B, SCN1A, XRCC5, PIGV, TXN2, PATZ1, PPIP5K1, CSTF2, ELL, AAAS, H3-4, ZBTB33, KLHL1, RPL39, TIAL1, HNRNPA1, HNRNPC, DNAJC17, RPL31, CWF19L1, SAFB, UBE2I, ZBTB6, RFX1, HNRNPU, GATB, RPS14, TMOD2, SFSWAP, PPM1G, RFX7, MED18, DCAKD, ZNF384, ESRRA, ANKMY1, TADA2A, RPL9, RPL22, ZNF215, SH2B1, BTF3, METTL16, RBL2, ZNF142, SLC25A3, RPL34, AIRE, RNF123, DNAJA3, WDR59, RPS3A, MTNAP1, ASCL2, GDNF, KDM8, NDUFAF7, PPIL2, RAPSN, NACA, TMEM186, PTCD3, PLEKHJ1, WRAP53, PGP, BCLAF1, MDM4, NONO, UBXN1, SNRNP70, TELO2, SUV39H2, RAN, SRSF2, EWSR1, HNRNPM, RPL23, NUP188, GAK, HNRNPK, ZBTB7C, HUWE1, PEX5, SCLY, THAP4, INPP5K, CCT7, RPL37, STEAP4, MLLT10, PMPCA, REPS1, DHX9, RPL4, RANBP10, RPL38, UBE2N, NFX1, RNPS1, SRSF3, INCENP, ARIH1, RHOT2, ABRAXAS2, MANEA, GCN1, PTTG2, RPLP1, SRSF1, IREB2, CREBZF, REXO4, RPS23, ELAC2, RPS9, RPL13A, CS, MAML3, TBP, NTN3, RPLP2, PPP4R3B, DDX28, RPS11, SLC27A6, CHTOP, NEU2, RPL35, EEF1A1, STK4, PCYT1B, ZBTB7A, AAGAB, RPS15A, HNRNPDL, RPS7, MAP2K5, DCP1A, PEX16, SART3, AP1AR, EIF4B, RPS18, PIAS4, ZNF711, COX6A1, PTMA, RNF40, SLC30A5, DDX4, LUC7L
